Paper: PMC12616071
Source: Rummagene, which extracts columns of genes from supplementary tables. Genes are given as human symbols even where the study used another organism, and not in the table's order.

Column: mmc1.pdf-0-Primer_name; mmc2.pdf-9-Primer_name
Genes (7): DIS3, EXOSC1, EXOSC10, EXOSC8, IRF3, STING1, TLR9

Column: mmc1.pdf-1-IRF7; mmc2.pdf-10-IRF7
Genes (5): GAPDH, HMGB1, IFNG, TREX1, ZFP36L1
